Gene lists read by software from the paper's tables and supplementary files (Rummagene). Names were converted to human gene symbols, whatever the organism studied; row order is not kept.

Genes (21): STK24, JAK3, OSR1, CDK2, MAPK3, FGFR1, STK10, ABL1, DMPK, LCK, STK25, STK4, MET, LIMK1, CLK3, MERTK, HCK, CDK6, PLK4, SLK, MST1R
Column: v1.xml-Table_2-Kinase

Paper: PMC4429595
